Paper: PMC10262031
Source: Rummagene, which extracts columns of genes from supplementary tables. Genes are given as human symbols even where the study used another organism, and not in the table's order.

Column: zsad063_suppl_supplementary_table_s2.pdf-0-Unnamed_4
Caption: by next-generation sequencing in 17 N24SWD individuals and found a total of 94 variants (**Supplementary Table 2**)  Click here for additional data file
Genes (46): APOE, MTNR1A, AANAT, HLA-DMB, BHLHE41, MTNR1B, HLA-G, PER2, HTR3E, HTR3C, HTR3A, CRY2, HLA-DRA, HLA-DPB1, HTR3B, HLA-DQB1, HLA-DMA, NR1D2, HTR1A, HLA-DQA1, HCRTR2, AVPR1A, HLA-DPA1, VIPR1, HLA-DOB, CLOCK, VIPR2, HTR4, BDNF, HLA-A, IL6, TIMELESS, HLA-DOA, PER3, BMAL1, HTR7, HLA-C, HTR3D, PER1, OPN4, HLA-E, HTR2A, HLA-DRB1, HLA-F, NPAS2, PPARA
